Gene lists read by software from the paper's tables and supplementary files (Rummagene). Names were converted to human gene symbols, whatever the organism studied; row order is not kept.

Genes (181): CPLANE1, EXOC8, BBS4, ODAD2, CIB2, DNAAF4, INVS, DNAAF3, PRPF4, C2CD3, DYNC2LI1, DNAH11, CDK10, RP1, ARMC9, TTC21B, CC2D2A, HYLS1, OFD1, BBS5, SCLT1, IFT54, USH1G, DNAI1, TBC1D32, WDPCP, TMEM237, CEP55, BBIP1, PIBF1, LZTFL1, MAK, CEP78, CSPP1, IFT81, TCTN1, RSPH9, PDZD7, INTU, RSPH1, CEP120, USH2A, PKD1, INPP5E, LRRC56, TMEM216, IFT74, DYNC2I1, CFAP298, IFT80, TCTN2, SUFU, ODAD4, TCTN3, ADGRV1, AHI1, SNRNP200, TUBB4B, B9D2, MKKS, LCA5, ODAD3, EVC2, DYNC2H1, DCDC2, DNAH9, DNAI2, DNAL1, CEP164, WDR35, DNAAF11, CELSR2, TTC8, ATXN10, ALMS1, RPGRIP1, KIAA0586, RPGRIP1L, DRC1, DYNLT2B, DNAH1, PRPF3, PKD2, NME8, DNAAF5, CFAP418, BBS12, TTBK2, ZMYND10, CILK1, TMEM67, DNAAF2, IFT140, KATNIP, TOPORS, CCDC39, KIF14, ZNF423, IFT27, XPNPEP3, TRIM32, ARL13B, IFT43, CENPF, EVC, MNS1, PRPF6, WDR11, CEP19, ARL3, ARSG, RSPH3, IFT38, CEP83, MYO7A, TMEM138, PCDH15, BBS10, STK36, EYS, WDR19, BBS1, NEK8, TULP1, USH1C, EXOC4, TMEM231, NPHP3, DDX59, DRC4, DNAAF19, HYDIN, IFT122, DNAJB13, HARS1, NPHP4, ANKS6, DRC2, KIAA0753, TMEM107, MAPKBP1, VHL, CFAP53, DNAAF6, CEP41, DNAH5, GLIS2, CEP104, PKHD1, CEP290, DNAAF1, ARL6, SPAG1, BBS7, RSPH4A, MKS1, CDH23, DYNC2I2, NEK1, CCNO, CDHR1, BBS2, IFT52, MCIDAS, CFAP300, PRPF8, ODAD1, IFT172, WHRN, PDE6D, PRPF31, RPGR, SPAG17, KIF7, CCDC40, SDCCAG8, IQCB1, NPHP1, CCDC28B, B9D1, SPATA7
Column: fgene-10-00127.nxml--Gene
Caption: currently at least 190 known ciliopathy disease genes causing defects of the primary cilia (**Table 1**)  Overview of genes mutated in ciliopathies showing the heterogeneity of certain ciliopathiesNEURODEVELOPMENTAL CILIOPATHIESAHI1ARL3ARL13BARMC9ATXN10B9D1B9D2C5orf42CC2D2ACELSR2CEP104CEP120CEP290CEP41CEP55CLUAP1CPLANE1CSPP1EXOC4EXOC8HYLS1ICKIFT81INPP5EKIAA0556KIAA0586KIF14KIF7MKS1NPHP1NPHP3OFD1PDE6DPIBF1RPGRIP1LSUFUTCTN1TCTN2TCTN3TMEM107TMEM138TMEM216TMEM231TMEM237TMEM67TTBK2ZNF423CILIOPATHIES WITH MAJOR SKELETAL INVOLVEMENTC2CD3C21ORF2DDX59DYNC2LI1DYNC2H1EVCEVC2IFT122IFT140IFT172IFT43IFT52IFT80INTUKIAA0753NEK1SCLT1TBC1D32TCTEX1D2TTC21BWDR19WDR34WDR35WDR60ISOLATED AND SYNDROMIC OBESITYALMS1ARL6BBIP1BBS1BBS10BBS12BBS2BBS4BBS5BBS7BBS9 (PTHB1)C8orf37CCDC28BCEP19IFT27IFT74LZTFL1MKKSTRIM32TTC8WDPCPRENAL CILIOPATHIESANKS6CEP164CEP83DCDC2GLIS2INVSIQCB1MAPKBP1NEK8NPHP4PKD1PKD2PKHD1SDCCAG8TRAF3IP1VHLXPNPEP3ISOLATED RETINAL CILIOPATHYC21orf71CDHR1CLRN1 (USH3A)EYSLCA5MAKPRPF3PRPF31PRPF4PRPF6PRPF8RP1RPGRRPGRIP1SNRNP200SPATA7TOPORSTULP1USH2ARETINAL DYSTROPHY WITH SENSORINEURAL HEARING LOSSADGRV1ARSGCDH23CEP78CIB2HARSMYO7APCDH15PDZD7SANSTUBB4BUSH1CUSH1EUSH1HUSH1KWHRNOTHER CILIOPATHIESCENPFCCDC11CDK10SPAG17WDR11PRIMARY CILIARY DYSKINESIAARMC4C21orf59CCDC103CCDC114CCDC151CCDC39CCDC40CCDC65CCNOCFAP300DNAAF1DNAAF2DNAAF3DNAAF4DNAAF5DNAH1DNAH11DNAH5DNAH9DNAI1DNAI2DNAJB13DNAL1DRC1GAS8HYDINLRRC6LRRC56MCIDASMNS1NME8PIH1D3RSPH1RSPH3RSPH4ARSPH9SPAG1STK36TTC25ZMYND10

Paper: PMC6421331
